Gene lists read by software from the paper's tables and supplementary files (Rummagene). Names were converted to human gene symbols, whatever the organism studied; row order is not kept.

Genes (19): RPS15 RPS26 RPS27 RPS13 RPS29 RPS5 RPS23 FAU RPS20 RPS18 ASAH1 RPS25 RPS28 RPS24 RPS19 RPS16 RPS17 RPS21 PSMD1
Column: ijerph-19-01582.nxml--Salad
Caption: The tested salads were characterized by different microbiological quality. **Table 3**  Microbiological quality of the tested RTE saladsACS1S2S3S4S5S6S7S8S9S10S11S12S13S14S15S16S17S18S19S20S21S22S23S24S25S26S27S28S29S30

Paper: PMC8835243
